Gene lists read by software from the paper's tables and supplementary files (Rummagene). Names were converted to human gene symbols, whatever the organism studied; row order is not kept.

Genes (16): SERPINB1 TES DEGS1 LGALS1 CALB1 ISOC1 CCDC170 AHR NUDT1 AMT SLC75A1 SCNN1A CEBPA SIRPA NCOR2 CHN2
Column: jcav16p4219.nxml-Table_2-exposure_method

Paper: PMC12595268
